Paper: PMC8826490
Source: Rummagene, which extracts columns of genes from supplementary tables. Genes are given as human symbols even where the study used another organism, and not in the table's order.

Column: v1.xml-Table_1-Protein
Genes (7): CAMSAP2, FBXW9, MYL3, SYNPO, TESC, TNNT3, ZNF408
